Paper: PMC8487929
Gene lists read by software from the paper's tables and supplementary files (Rummagene). Names were converted to human gene symbols, whatever the organism studied; row order is not kept.

Column: NIHMS1717830-supplement-Supplementary_Information.docx-0-Gene_also_known_as
Caption: A list of all consortium authors and affiliations can be found in the **supplementary information**
Genes (6): GDF11 GDF9 GDF6 GDF10 GDF1 GDF5
